Paper: PMC7916115
Source: Rummagene, which extracts columns of genes from supplementary tables. Genes are given as human symbols even where the study used another organism, and not in the table's order.

Column: medicines-08-00012.nxml--Elevated_Concentration_in_UCS
Caption: levels of IGF-1, IGF-2, and TGF-β1 were significantly higher in PBS compared to UCS (**Table 1**)  Comparison of growth factor concentrations in UCS and PBSEGFTGF-αTGF-β2FGFPDGFVEGFNGFIL-1BIL-4IL-6IL-10IL-13
Genes (7): EGF, IL10, IL13, IL4, IL6, NGF, VEGFA
